Source: Rummagene, which extracts columns of genes from supplementary tables. Genes are given as human symbols even where the study used another organism, and not in the table's order.

Genes (33): ARID1A, ATM, B2M, BCL10, BCL2, BIRC3, BRAF, BTG1, BTK, CARD11, CCND1, CCND3, CD58, CD79B, CHD2, CREBBP, CXCR4, DNMT3A, EP300, EZH2, FAS, FCGR2B, FCRLA, FOXO1, GNA13, ID3, IDH2, IL4R, JAK3, KLHL6, KMT2D, MAP2K1, MEF2B
Column: jcp-78-3-s001.pdf-0-Unnamed_0

Genes (16): CDC50A, MYC, NFKBIZ, NOTCH1, NOTCH2, PLCG2, RHOA, RRAGC, S1PR2, SOCS1, STAT6, TBL1XR1, TNFAIP3, TNFRSF14, TP53, XBP1
Column: jcp-78-3-s001.pdf-0-FL

Genes (16): MYD88, P2RY8, PIM1, POT1, PRDM1, SETD2, SF3B1, SGK1, SPEN, STAT3, STAT5B, TCF3, TET2, TRAF2, UBR5, XPO1
Column: jcp-78-3-s001.pdf-0-Unnamed_4

Genes (31): ARID1A, ATM, B2M, BCL2, BIRC3, CARD11, CCND3, CHD2, CREBBP, CXCR4, DNMT3A, EZH2, FOXO1, GNA13, IDH2, KLHL6, KMT2D, MEF2B, MYC, MYD88, NFKBIZ, NOTCH1, PIM1, S1PR2, SPEN, STAT6, TCF3, TET2, TNFRSF14, TP53, XBP1
Column: jcp-78-3-s002.xlsx-Supplementary_Table_2-Unnamed_2

Paper: PMC11874376
